Paper: PMC11673612
Gene lists read by software from the paper's tables and supplementary files (Rummagene). Names were converted to human gene symbols, whatever the organism studied; row order is not kept.

Column: 12967_2024_5990_MOESM1_ESM.docx-0-Gene_names
Genes (36): WAS, FOXP3, IRAK1, PRKX, IL9R, ZRSR2, TLR8, GAB3, AKAP17A, USP27X, MTCP1, TLR7, BTK, IL3RA, XIAP, ARAF, CXCR3, ELF4, OGT, CYBB, IGBP1, RPS6KA3, TMEM187, LAMP2, CFP, SASH3, TASL, IL13RA1, DDX3X, OTC, CRLF2, IKBKG, CD40LG, SH2D1A, PIGA, DMD
